Paper: PMC11389261
Gene lists read by software from the paper's tables and supplementary files (Rummagene). Names were converted to human gene symbols, whatever the organism studied; row order is not kept.

Column: 13046_2024_3178_MOESM9_ESM.xlsx-b_neutrophil_cluster_signature-Supplementary_table_1b_Signature_of_Neutrophil_clusters
Genes (1478): CCL5, MXRA5, NNMT, TNFSF13B, IVNS1ABP, CLINT1, SOCS3, PCBD1, RIPK2, FTH1, SLC2A1, CDC42EP3, PURA, SERINC2, KRAS, PARVG, C5AR1, TMC4, SPARC, FOXP1, SINHCAF, MUC13, MYH14, CCDC6, TSC22D1, RBPJ, CD24, SH3RF1, PITX1, HPGD, GADD45B, SLC12A2, LPIN2, TMEM14A, CD44, SKP1, FTL, KRTCAP3, RPS8, LAIR1, CELF2, KRT8, LUM, LYN, H1-2, PERP, VSIR, THEMIS2, SEPTIN11, TIMP1, GNAS, RNASE6, ROMO1, CFD, NECTIN2, PSMB2, RPLP1, FXYD3, RXRA, GNAI2, RPS16, MRPS21, RCN1, COXFA4, C19orf53, CCN2, EFHD2, CTSL, NCOA7, KLF5, SGPP2, WAS, KHDRBS1, TMC5, PNPLA8, KIF13B, ETNK1, GADD45A, USP53, CUTA, RAB27B, GNAI3, TAGLN, SMCHD1, LCP1, IER2, LSP1, NT5C3A, EIF3L, RILPL2, CD52, AHNAK, MZT2B, DDR1, BNIP2, PREX1, RBP1, ITGAV, ARHGAP26, PRSS3, SLC7A7, METTL9, NUDC, PNRC1, EGLN3, LST1, KMT2A, CTSE, H3-3A, LRRK2, SPI1, LILRB2, BACH1, CD300E, KLK11, RPL18A, HBA2, NET1, CRIM1, GPR65, NLRP3, MXD1, GK, RASSF5, RNF103, VCP, PLEK2, MGAT1, APP, PLS3, DSC2, MRPL52, S100A9, PLK3, RPL41, JAG1, PHB2, APOE, CRTAP, ICA1, USP14, PLEC, RPS10, PECAM1, GRN, RPA3, CAV1, TMEM14C, RAB11A, DGKH, RACK1, ASL, NDUFA5, NDUFS5, UBE2D1, TANK, MYH9, FOXQ1, C3, SPARCL1, SLC8A1, RIOK3, KRT18, NPM1, HLA-DPB1, VPS13A, SQSTM1, RNF128, EVI2A, PTEN, FNIP1, CSNK2A1, UQCR11, TMED2, NME2, SOX9, CAV2, MT-CYB, ARL14, RPL10A, STK17B, DDIT4, C11orf96, PDIA6, MYD88, LILRA5, NUMB, KTN1, C12orf57, IGFBP7, ARHGDIB, BIRC3, GMFG, ISG20, OLFM4, PLAUR, CLSTN1, CLEC4E, WARS1, CSK, PDCD5, BBLN, RNF19A, CALR, HNRNPL, RIPOR2, LGALS4, ADA2, PMEPA1, MICOS13, CORO1C, WIPF1, ARHGEF12, PDGFA, GNAQ, CLDN4, ARHGAP12, MSI2, LTBP3, S100A16, UACA, GUK1, ATP2B1, PCDH7, RPS4X, PRSS23, UXT, CSF3R, FIS1, UBXN4, PRKCI, CREG1, GPCPD1, GRK2, CHCHD2, ZFYVE16, PAWR, MBD2, INPP4B, CD48, SNRPD2, LIPA, SAMHD1, NT5C, TRIB1, CIRBP, TSPAN13, RAN, TOB1, CD4, CD99, ADGRE5, HBEGF, RB1, ARPC3, BLVRB, PYCARD, WFDC2, CLDN10, COL6A2, IL2RG, HMOX1, TMEM54, ARHGAP30, LAP3, MGST1, SUN1, SPATS2L, APEX1, EPB41L1, VCL, CNPY3, FARP1, JUND, TRAF4, ERLEC1, DYNLT3, RASSF4, ALOX5, ARPC2, PPT1, RAC1, NIN, FYB1, C12orf75, MMP7, LAPTM5, SELENOS, MUCL3, CXCR4, CORO1A, PRXL2A, TFF2, RPS18, CALD1, AIF1, ONECUT2, CDC42BPA, S100A12, UQCRQ, MIA2, DSP, RPL37A, CDC50B, LGALS1, CDC40, CAMK2N1, CHD1, MEGF9, UBB, S100P, SRP14, RPS3A, DLG1, REL, OGFRL1, MBNL1, IFRD1, RPL7A, DAZAP2, PLPP2, CD2AP, FNBP1, MT-ND6, PPDPF, SLC25A37, MYOF, PRKAG2, LAMTOR4, PLEK, ADAM28, PRSS8, PTPRC, AKAP9, ARHGAP21, PRSS22, FDPS, LRP1, PCBP1, PPA1, TAGLN2, SH3YL1, ARL8B, CARHSP1, POLD4, CLDN1, BID, ARPC1A, EGFR, LGALS3, COMMD6, ATP6V0B, SERPINB9, CALHM6, SCCPDH, EIF4H, TWF1, APOA1, ENC1, HMGCS1, TRAPPC5, GFUS, MIS18BP1, NDFIP2, CFP, IL10RB, HIF1A, VEGFA, PCDH1, FOSL2, HCST, SDC4, PGK1, TNFRSF21, SLC38A1, APBB1IP, TLR4, RASSF6, ATP5MG, SMIM22, MPC2, TUT7, UGCG, SMIM14, ABHD2, PHLDA2, HMGB1, EPHA2, RPL27A, NFIA, CD9, IFI27, EMP3, FLOT1, IER3, TC2N, FCGRT, MAP1LC3B, CD68, CCDC85B, RPL36AL, ADGRG1, KDM6B, IGF2BP2, KLF2, MAP3K13, TYMP, RPS21, SLK, IKZF1, COL3A1, RGS1, MAP3K1, ID1, CCNY, DPYSL2, GTF2I, ACTR3, MPEG1, PLEKHA5, HLA-C, TAX1BP1, COL1A1, RPL28, NCF2, PRDX2, PSME1, BCL2L1, MNDA, CD37, CAPN8, LTA4H, RASGEF1B, CCT3, SORL1, CTNNA1, RAB2A, RAB13, GCA, IRAK3, SBDS, MYO6, NUCKS1, HCK, MMP2, SGK1, TNFRSF12A, CALML4, PPP1R15A, PFKFB3, DEFB1, OTUD1, TMEM167A, PRDX5, CEACAM6, NFKB1, XRN2, TNFAIP2, NOTCH2, SAMD9, BRI3, TLN1, HNRNPF, TOR1AIP2, F11R, LAT2, A2M, ECHS1, EEF1B2, CSGALNACT2, DOCK8, RPLP0, MYO1G, TMEM87A, COX17, MS4A7, GABARAPL1, MAP4, LYZ, CKS1B, AFDN, KDELR2, CLDN18, BCAS1, MT2A, HSPG2, ABCC3, ATP6V1A, SLC43A2, CAP1, KCNN4, MIA, TESC, NDUFA11, CD47, GFPT1, UBE2D3, SIRPA, RAC2, LSR, THBS1, MARCKS, CMTM6, PNN, MSN, AHNAK2, LIMS1, LSM4, ANKRD44, TMEM176B, NDUFA3, EPB41L3, SYNGR2, CLEC4A, ASAP2, EEF2, LMO7, OAZ1, CYRIA, CD151, PPIA, DEPP1, TMEM165, MECOM, RCSD1, CYB5A, MORF4L2, RBBP7, MX2, AOPEP, ASPH, TMBIM1, AGRN, ADAM9, MT-ATP6, MT1E, SEPTIN10, CDC37, OLR1, HERPUD1, NR2F2, GIMAP4, PRAP1, PAK2, ITGA3, F3, FERMT1, TREM1, AP1S3, SQLE, PABPN1, USP3, CTTN, SYTL2, RHOC, CCL4, PDIA4, NPC2, FAM3C, ZBTB20, ARF5, BEX3, PTGER4, CIB1, TLE5, MAT2A, SMAP2, ARPC5, ALDH2, PABPC1, CLIC1, TGM2, H2AJ, ITGB1, MGLL, HIPK3, TIMP3, HNRNPH1, ADPGK, RPL35A, PLBD1, CTSB, CTSZ, CD86, CD74, NAMPT, BAIAP2L1, CREM, HSP90AA1, OST4, NUCLEOLIN, GSN, ETFB, TMEM141, H1-0, ADIRF, LRRC8A, TMEM59, RGS10, DHRS3, IFI6, RAB31, ARRB2, SPTAN1, ACBD3, STX11, CCDC88A, ACTN4, NCOA4, RNASEK, BACE2, PSMB5, SDCBP2, RPS3, POLR2K, TSPAN1, RASSF2, EIF4EBP2, VIM, HLA-DPA1, DPYD, DDX21, TGFB1, FN1, HBB, PTPRF, IFITM2, NIBAN1, S100A13, ICAM3, ZNF331, RPL36, NCK1, RHOA, RPS15A, UBE2H, TPM3, LILRB1, CAPZA1, C19orf33, DNAJC10, NRP2, SELENOP, MPZL2, GLIPR1, ADGRE2, EIF1AX, PTK2, ELOB, CSTA, LAMB3, CEBPB, MACF1, C1orf162, TST, TEAD1, PURB, TPD52, WASL, DUSP1, DMXL2, CTSH, TNFAIP3, STAU1, WSB1, SDCBP, CTSS, MT1X, JMJD1C, GOLM1, HINT1, CRIP1, TSPAN8, GALNT12, FMNL1, KCTD12, CXADR, TYROBP, ABLIM1, TMEM176A, PGM2L1, SPCS2, ZFP36, GSTM3, LAPTM4B, COL1A2, WWP1, TJP2, PRKAR1A, GALNT3, PRDX1, DCBLD2, C9orf72, ITGAM, TKT, MGST3, RPL22L1, ATRX, KLF10, LITAF, MGP, IFT57, PTGES3, EPS8, MLPH, ARL4A, TXN, FLNA, CYP51A1, MT-ND5, SSR4, ZG16B, RAB8B, GATM, NDUFB4, TALDO1, DYNLL1, SPTBN1, RGS2, CPPED1, CLCN3, H3-3B, NUP58, USP15, FAM133B, MESD, LDLR, BAZ1A, EFNA1, RPL35, TMED4, TMA7, RPS28, H1-4, METRNL, SAT1, BCAP31, CSTB, FHL2, AGTRAP, LMNA, TFF1, EPS8L2, PTMA, SRD5A3, ARGLU1, GCC2, SLC11A1, CYRIB, SFN, SOD2, GALNT5, BLOC1S6, PPP1R15B, PLXNC1, CD63, PYGB, FCER1G, MYL12B, RNF7, MCEMP1, EMILIN2, NINJ1, FKBP8, CYP3A5, ATP5F1D, DHCR24, RAD50, QKI, NSD3, LGALS3BP, SYK, CST3, GSTO1, GSTP1, CD81, TRAM1, ALOX5AP, HLA-DMA, SPINK1, PIK3AP1, RHPN2, JUNB, OSM, FGD6, COX6A1, CXCL16, EIF4A1, CD55, STK10, GIPC1, EIF1, CCND1, RAMP1, GAPDH, PFN1, CD163, ITGA2, TRIM38, SEMA4B, TRNP1, HSD17B12, RPS23, CDH1, TRMT112, SAMSN1, RPS27L, IL32, MAP3K8, IGF2R, TFG, EIF5B, RALBP1, CSF1R, GPRC5A, FOXN3, NFIL3, OCIAD1, RPL26, LLGL2, TAGAP, UPP1, SCOC, SH3BGRL, PTGR1, SLC35A3, OCIAD2, SLC39A4, MOB1A, EHF, ADD3, FERMT3, B4GALT4, PICALM, NHSL3, TMEM265, INF2, MYO5C, CD69, TBCA, IGFBP4, TPI1, NPDC1, COL17A1, CCNL1, SERPINB5, EI24, TOMM20, CDKN1A, ATP6V1B2, SELENOW, IGSF6, EEF1D, NFIB, GOLM2, ACTR2, SLA, G0S2, CGN, ZBTB38, ERBB2, DUSP2, MUC20, MBOAT2, RPS5, SMAD3, IFNGR1, PHB1, PPP1R14B, SYNE2, RHOD, AGR2, GNS, NAP1L4, COL6A3, SRP9, CYTIP, ENDOD1, ATP6V1F, FPR1, AP2S1, GLUL, KLK10, SUMO1, TSTD1, CEBPD, CXCL2, RPL12, RGCC, HMGA1, RPS29, STK24, ANP32A, CD302, ATP6AP2, SLC44A4, GPSM3, REEP3, STMN1, OPTN, GNG11, EFNB2, ARPC4, MZT2A, ITGB8, ITGB6, UBE2R2, ZFAND5, GALNT4, NDUFV2, PTMS, MED13L, RRAS, MBNL2, DSG2, HTATIP2, MTUS1, MS4A6A, OSTF1, MEF2C, HLA-E, AKR1C3, PSAP, CORO2A, NECTIN4, DAG1, NFE2L2, EMP2, C6orf62, REXO2, PLIN2, CTSC, ATP6V0C, SRI, ZDHHC20, PPP1R18, RPS27, RPL32, SCNN1A, NBEAL1, PEBP1, RPL23, TMSB4X, RNASET2, GABARAP, CCDC80, PDZD8, CD46, PRELID3B, COTL1, APOL1, CEP170, SPINT2, MYADM, OFD1, LPCAT4, RNF13, TBXAS1, JARID2, PTGS2, SVIP, EIF6, ACAP2, TMPRSS4, DSE, AGPAT2, AQP9, PAG1, EPCAM, DDX5, CASK, STK4, FCN1, COX6C, TPM2, FLNB, TM4SF1, GPX2, THBD, AGFG1, TET2, HBG2, ANXA3, UBE2J1, CLEC2B, IL1RN, FKBP15, ANKRD10, NR2F6, SUMO2, SSH2, CDCP1, RYBP, GRB2, NAGK, HSP90B1, HDLBP, RCN2, FXYD5, LY6E, BTG1, SEZ6L2, ASGR1, RPS12, RPS13, HCLS1, MSLN, RASSF7, SCPEP1, HLA-DMB, EHBP1, FKBP5, AIG1, KRT16, KLF6, TIMP2, SKAP2, SET, ICAM1, DAD1, SF3B6, SFRP2, CSNK1E, TMED10, CALU, CNN2, ID2, SLC2A3, DUSP6, GLRX, CCDC50, CAPG, LCP2, GRINA, IFITM3, ITGA6, EPS8L1, PFKP, MALL, POU2F2, DUT, ASAP1, CXCL8, TACSTD2, FBLN1, CCL3, ZNF83, PPL, ITPRID2, CD83, DUSP21, S100A4, RHOG, TOMM7, CMBL, ETS2, SLC25A6, MDK, HBA1, MAN2B1, NDUFC1, WTAP, ATP5MF, PTPN6, CSRNP1, ETF1, PPFIBP1, KIF5B, HSP90AB1, INSR, IFNGR2, EREG, FOSB, TUBB4B, ANXA10, LILRB3, ATP5IF1, CPVL, RNF149, ANXA2, SDC1, AP1S2, PFDN2, SCP2, ACSL1, TCIRG1, HLA-B, CYBA, GALE, ST14, RPL29, SHROOM3, HLA-DRB5, TFEC, SORBS2, PGRMC1, ESRP1, TCEA1, TFPI, ITGAX, PLXDC2, PTPRK, LMO4, SLC20A1, RPL34, LIPH, EIF4A2, SLPI, ITM2C, PHACTR1, DICER1, MGST2, AP1S1, PARD6B, RND3, CDC42EP5, TMEM238, PGD, ZNF106, CLU, KNOP1, RPS15, CD14, ITGA4, BTG2, WASHC4, MET, MAFB, LIMA1, HSPD1, MT-ND4, TINAGL1, MPST, PPIC, CDC42BPB, ZEB2, GOLGB1, IER5, MYO9B, PATJ, ALDH1A1, OCLN, CLIC3, S100A14, CD59, MCL1, TCF7L2, PKP3, NCF1, YAP1, TNFRSF1B, METTL5, CKB, CTNND1, AGR3, DOCK2, PELI1, MUC5AC, ATP6V0D1, NAIP, TLE4, LRRFIP1, CCR1, KLF4, STXBP2, IL17RA, GPR183, ACTB, NGRN, SH3BGRL3, MUC5B, CASP1, ZYX, LMAN1, DUSP4, TUBB, TPM1, SNX3, PIGR, SRA1, IL6R, RPS19, KRT7, SNX10, SSR2, WWTR1, KCNK1, SNRPD1, GALNT7, CCNH, RAB11FIP1, ATP1B1, YES1, LBR, RPL19, TMED3, SOX4, MT-ND1, SELL, MIF, NR4A3, AOAH, YPEL5, SEPTIN9, AKAP1, EMP1, KRT19, ARPC5L, ITGB5, PRKCB, VDAC1, WEE1, SRRM2, JPT1, BMPR2, ANXA4, TM9SF3, CMPK1, ATP1A1, FAU, ENO1, ACTA2, RANBP1, MACROH2A1, EEIG1, FGR, RPS25, KDM5B, CYSTM1, EZR, ACSL4, NOP53, SAT2, CLDN7, SLC40A1, CD36, CHMP1B, CD53, JAML, TPP1, GCNT3, MCFD2, YPEL3, TNFSF13, DCN, TUBA1C, ASAH1, LAMC2, MARCKSL1, ZNF385A, FCGR3A, CRIP2, BBX, LYST, PPIF, SCD, PLS1, S100A10, HMGN1, FOS, EVI2B, BCL2A1, NABP1, NBL1, CLEC12A, DSTN, TUBA1A, LACTB, EGR1, ATP13A3, ADAR, HSPE1, SLC16A3, SMCO4, PPP2CB, LCN2, PFDN5, LIMD2, PON2, MSMO1, SF1, FNBP1L, PLAAT4, RHEB, MYL12A, NR4A2, LAMA3, ABHD5, TSPAN15, SEL1L3, RHOQ, TSC22D3, CALM2, POLR2I, ELF3, TM9SF2, CFLAR, NQO1, ABHD17C, H1-10, SERPINB1, SELENOM, ZFP36L1, KDELR1, ATG3, C1GALT1, UCP2, PLEKHA1, PRDX4, RPS9, TGFBI, ERRFI1, STK39, CTHRC1, PTPRE, CDK6, RPL5, STEAP2, CARD16, GLIPR2, SYT8, TRIM29, LY86, BASP1, ITGB2, AKIRIN2, IFI30, LGALS9, RAB32, CCDC186, RPL7, RARRES2, PDZK1IP1, PLAT, TM4SF4, SERP1, MT-ND2, DST, MT-ND4L, DDX3X, OSBPL8, FAM114A1, PSCA, TMCO1, S100A8, ARL6IP1, STARD10, HSPA1A, CALM1, S100A6, DAAM1, FCGR2A, NDUFB9, GPX4, TFRC, PLAAT3, NFKBIZ, MACC1, ATP1B3, MYO1F, RAB25, VEZT, NFIC, CAPN2, LDHA, MAP3K2, FKBP1A, SPP1, CEACAM5, PLEKHO1, UBA52, PDE4B, SOD1, LAD1, MT-CO3, ANKRD36C, CDC42SE1, TNFRSF6B, TSPAN3, KRT17, SCAF11, EEF1G, NHERF2, NUCB1, JUN, INAVA, DOK2, TCN1, RPL30, CYBB, ITGB4, RAP1A, DMKN, TCIM, SRGN, NFKBIA, RPL8, RNF130, C7, HLA-DQA1, NUP214, SYPL1, FBXL5, ERO1A, DYNC1LI2, CTSD, LY96, PDIA3, GAS7, HSPB1, VSIG2, ENAH, IL1B, SEM1, SNX2, CLTB, IL10RA, JUP, TLR2, MT-CO2, MUC1, IRS2, PSMC4, BNIP3L, ZKSCAN1, CD93, TFF3, TMEM258, HLA-DRB1, TJP1, TMEM106B, CSNK2B, DPY30, IFITM1, CAST, PDLIM1, KRTCAP2, VCAN, INSIG1, ARPC1B, ATP8B1, LPP, SEC14L1, CLEC7A, COL6A1, RRBP1, HLA-DRA, SERPINA3, HACD3, RPL3, PHF20L1, SPINT1, RPS4Y1, NCKAP1, VASP, GOLGA4, RNF213, ARHGAP5, NCKAP1L, FGL2, TCAF1, GNG12, ERBB3, MAL2, MFSD1, NR4A1, IRF1, GNA13, CYP1B1, PILRA, SCO2, FBP1, HLA-DQB1, MGAT4B, DDX60, MT-ND3, FAT1, RASEF

Column: 13046_2024_3178_MOESM9_ESM.xlsx-b_neutrophil_cluster_signature-Unnamed_7
Genes (1477): PNPLA8, PRXL2A, ACTN4, CLDN18, MACC1, MIA2, RNF213, FOSB, LYZ, NFIB, MAP1LC3B, RNF130, MYL12A, SERINC2, TET2, MUC20, PRDX1, RAB13, LGALS1, ETS2, RGCC, ISG20, HCLS1, IRS2, PSMB2, KRTCAP3, GLRX, NIN, MYO5C, PRELID3B, AP1S1, STMN1, ACBD3, AGRN, PGM2L1, CELF2, CCNL1, TBCA, TMEM265, NFKBIZ, SEC14L1, SLC44A4, USP15, PDIA4, CHMP1B, PTPN6, RPL41, RPS13, TRIB1, ASAP2, RBP1, PTPRE, ASAH1, CTNND1, AFDN, PPP1R15A, RAC1, KCNK1, KRT8, VDAC1, NCK1, S100A4, MT-ND1, VEGFA, FOSL2, NME2, CLEC4A, TSC22D3, HDLBP, MT2A, PLEKHA5, CREM, PIGR, KTN1, LGALS9, ADD3, CAV1, MPEG1, FCGR3A, ACSL1, FMNL1, KRT18, COL17A1, MLPH, MUC5AC, DDX3X, PDZK1IP1, WIPF1, LSR, CXCL2, CYRIB, HLA-DRA, GCC2, SLC25A6, MRPL52, IFNGR1, RNF128, EI24, BTG1, SAT2, LY96, RIPOR2, MFSD1, COX6C, METTL5, FAM3C, FBP1, GAPDH, SCAF11, NAMPT, MAT2A, CALM1, TFF2, RPL19, TNFRSF12A, SELENOW, SEZ6L2, PRDX4, SQSTM1, ANKRD36C, FHL2, DUT, NPC2, JAML, GSTO1, WSB1, CMPK1, KRT7, C12orf75, HINT1, TGFB1, RHOQ, NFIA, NDUFB4, CEP170, AOPEP, DDIT4, CTSL, GSTP1, MYO1F, LLGL2, PTPRK, ADGRE5, SHROOM3, GCA, EPHA2, FNBP1, SF3B6, SUMO2, PPP1R18, ITGA6, GATM, JAG1, UBE2J1, AGTRAP, BID, TC2N, EIF6, ZFP36L1, EEF1G, PLAAT4, HMGCS1, F3, MT-CO2, PPIC, PTPRF, SNX3, LAPTM5, RPL29, ZNF331, SCP2, CCR1, MESD, CCDC80, PIK3AP1, RAB25, NAIP, SKP1, LAMC2, TCN1, ANXA3, SEL1L3, RNF149, NR2F2, PFKFB3, NBEAL1, COX6A1, KCNN4, NDUFC1, RPL34, RPA3, TSTD1, COMMD6, CLINT1, ESRP1, HNRNPL, RPS23, PRKCI, SPP1, EREG, MORF4L2, ETFB, FAM114A1, CD14, ITM2C, CGN, CLEC2B, ADGRE2, SLC16A3, RPL3, CTNNA1, NAGK, MBNL1, LAT2, COL3A1, C12orf57, ASL, SVIP, GFUS, ITGAX, CORO1A, AHNAK, CHD1, MT-CYB, TMEM176A, HLA-DRB1, TNFAIP3, SLC40A1, PDIA6, EMP2, H1-0, CXCL16, SAT1, SELL, FGR, PFDN2, GOLGB1, TOMM7, MRPS21, SMCO4, TMC4, IL6R, MTUS1, BIRC3, PREX1, NT5C3A, RCSD1, PABPN1, TMEM106B, TCEA1, MGST3, VCAN, CSF1R, GUK1, ARL8B, CD302, DDX21, INAVA, SPI1, TGFBI, PHACTR1, SDCBP, EIF3L, SLC43A2, SLC11A1, OCIAD2, NCKAP1L, OSTF1, CLDN7, COXFA4, NFE2L2, GNG12, VSIG2, ERRFI1, PRDX2, IER3, MT1E, C11orf96, CSTB, CTSB, UBE2H, SSR2, BLVRB, RILPL2, PURA, RAP1A, CDK6, TUBA1C, EGFR, CLDN1, MAP4, HLA-DRB5, NHERF2, S100P, TMEM165, SLC12A2, LIPA, TREM1, MPST, FTH1, PECAM1, FNBP1L, GNAQ, CORO2A, CD151, DEPP1, BCL2L1, TINAGL1, CDC37, PELI1, ARPC1A, TMEM176B, OLR1, RPL35A, CTSS, CCDC50, CDC42EP3, NIBAN1, ALOX5AP, C6orf62, POLR2I, LY6E, NDUFV2, DNAJC10, SYT8, CD37, NDUFA11, SLC2A1, ENO1, FGD6, MSMO1, CDKN1A, RPL36, TMED4, MSLN, IL17RA, CD81, HSPB1, GABARAPL1, AGPAT2, IFNGR2, PYCARD, TXN, RASSF6, RACK1, REL, HMGN1, RPL36AL, INPP4B, APOL1, SLPI, MARCKSL1, CLCN3, SMAD3, IGFBP7, PRSS8, ACSL4, CLIC3, HSPA1A, UBE2D1, NFKBIA, RPS15, TSPAN1, NUP58, DYNLT3, GPR65, VCL, WAS, MIS18BP1, CLDN10, KDM5B, FAT1, CD47, TCIRG1, LMO7, FN1, MCL1, MGST1, ZBTB38, RARRES2, BBX, IFI6, TFEC, DDX5, MAP3K2, TMEM87A, TNFSF13, PCBD1, NECTIN4, LBR, CSTA, NCKAP1, FYB1, SLC39A4, H2AJ, PRAP1, VASP, SPINK1, IVNS1ABP, AGFG1, C9orf72, HSPG2, BCL2A1, RPL7A, FAU, KCTD12, PKP3, MT-ND4, DSTN, ERBB2, LILRB1, CALD1, IL2RG, SINHCAF, DAAM1, PRKCB, ZFYVE16, SMIM22, MGLL, CARHSP1, CEACAM6, POU2F2, RPS15A, VIM, ADA2, LCP2, MALL, GADD45B, SYNGR2, CTTN, SNX10, CCT3, PSMC4, RPL32, KLK10, PPFIBP1, RPL28, HBA2, EFNA1, CAPN8, EGLN3, EPS8, SEMA4B, ZNF83, SELENOS, H3-3A, S100A6, SRRM2, CHCHD2, GRB2, MYOF, C19orf53, WTAP, NCF1, UBE2D3, XRN2, GNA13, IFRD1, OCIAD1, FKBP15, CD36, GNAS, NFIL3, CCDC85B, JUN, KNOP1, CCL3, TANK, LRRFIP1, ACTB, MPZL2, SPINT2, LYST, DUSP4, TMEM141, TIMP3, CD2AP, GPX2, ENC1, PDE4B, TJP1, SLC25A37, ATP6V1B2, MXD1, MMP2, OCLN, RAD50, MS4A6A, SNRPD1, RPS29, GIPC1, CARD16, INF2, PTK2, CRIP2, ADGRG1, PLXDC2, MGST2, CNN2, PTMA, RPS4X, RPS27, CD68, PFN1, CLEC12A, DPYD, GRK2, S100A12, SRI, PTMS, AIF1, EEF1D, NLRP3, ALOX5, AGR2, TYROBP, TNFRSF21, EVI2B, RNASE6, OTUD1, ITGA4, TMEM54, FLOT1, SCCPDH, CAPN2, ERLEC1, SUN1, ATRX, PSMB5, RAC2, ARPC5L, TSPAN3, NDFIP2, IL1B, PDLIM1, RRBP1, SEPTIN11, DUSP1, PURB, NUDC, IL1RN, CLEC7A, RPS21, SLC8A1, TFRC, LAP3, ICA1, IRAK3, NCF2, PSCA, TPI1, TCIM, APP, COL1A2, YES1, HSD17B12, S100A9, LPCAT4, WASHC4, GAS7, STARD10, GTF2I, RPS9, PEBP1, VSIR, ATP13A3, DAD1, KHDRBS1, ITGB6, LAIR1, CIB1, NECTIN2, DLG1, TSPAN15, GALNT5, ATP6V1F, SSH2, HSPD1, ADAM28, CCDC6, RYBP, TLE4, TMEM167A, MSI2, HLA-DQB1, CTSZ, KLF6, PHLDA2, C3, IGF2BP2, DCBLD2, MZT2B, MCEMP1, BTG2, GIMAP4, YPEL3, RHPN2, ALDH1A1, HLA-DPB1, MUC1, VEZT, NT5C, RND3, BLOC1S6, ANKRD44, SIRPA, NGRN, CPPED1, FBLN1, HNRNPF, SF1, ACTR2, CORO1C, MYO6, LMAN1, CEBPD, EPB41L3, CSNK1E, SEPTIN9, MUC13, CASK, MCFD2, GCNT3, SAMHD1, MT1X, MBNL2, TMEM14C, GK, EGR1, KRT19, MOB1A, CYSTM1, CAPZA1, EPCAM, HBG2, THBD, NUCB1, PLAT, RANBP1, MNDA, FCN1, INSR, ENDOD1, AIG1, FKBP1A, CDH1, C19orf33, AP1S3, PRKAG2, SPARCL1, CLIC1, NOTCH2, LIMD2, SERP1, LTBP3, ABCC3, UPP1, GNG11, LAMA3, CALU, GPSM3, RPLP0, GALE, TWF1, GLIPR2, ZFAND5, NPM1, SNX2, GOLM2, GNAI3, NCOA4, PTGES3, TUBB4B, PTPRC, SLC35A3, AGR3, RASSF4, LCP1, IKZF1, KLF5, SCD, CCN2, PILRA, MT-ND6, MYH14, BCAS1, FERMT1, LTA4H, SCPEP1, TJP2, PSAP, ITGA2, PARD6B, RASSF2, LIPH, GALNT12, MT-CO3, ST14, KRTCAP2, STK39, CLTB, DPYSL2, PDGFA, LGALS3, IER2, RRAS, CFD, SNRPD2, CCNY, ADAM9, RNF7, PCDH1, UBB, STK17B, TRIM38, CLSTN1, GRINA, ZDHHC20, TMED10, CD63, PLBD1, EVI2A, ITGAM, HBEGF, NR4A3, BMPR2, NOP53, CD74, RPS10, H3-3B, MT-ND4L, POLR2K, DHCR24, NFIC, KLF2, ASAP1, ATP1B1, HLA-E, NBL1, TOMM20, KRAS, GADD45A, CUTA, COL6A1, LST1, HNRNPH1, DPY30, FPR1, AKAP9, CYTIP, TMED3, MIF, ICAM1, RHOG, UCP2, ACTR3, CD48, FBXL5, CCDC186, H1-4, TLR2, CDC50B, CDCP1, SERPINB1, TFG, ONECUT2, NDUFS5, PLK3, TALDO1, FCER1G, MBOAT2, TM4SF1, CNPY3, PGRMC1, RPL5, PGD, ACAP2, SELENOP, FNIP1, ASGR1, IFITM1, CMTM6, MUCL3, EIF4EBP2, CD46, GRN, CSK, ANXA2, RPL7, APOA1, TFPI, PAK2, CCDC88A, CXCR4, MAP3K13, PRDX5, QKI, MYADM, SSR4, PLXNC1, SFRP2, RAB2A, FAM133B, UBA52, FOXP1, STXBP2, FXYD3, RPL22L1, SLA, PRKAR1A, UGCG, PRSS22, CPVL, COL6A3, CAV2, ID1, GOLM1, STX11, PARVG, SCNN1A, RNF13, ATP1A1, GPX4, CDC42BPA, MAP3K8, GFPT1, ATP5MF, OGFRL1, GABARAP, PICALM, CRIP1, ARHGEF12, PPIA, SPCS2, PLEK, ATP6AP2, POLD4, TMEM14A, ALDH2, CSF3R, MX2, SRP14, TPP1, SEM1, RAB27B, C7, ATP6V1A, CLEC4E, LAPTM4B, ANXA4, OST4, ARHGAP5, TNFRSF1B, IFI27, ANP32A, RPLP1, OSM, TOB1, CD93, RAN, ASPH, PHF20L1, KRT17, ATP6V0C, CTSE, HLA-C, A2M, PPA1, TUT7, PRSS23, PFDN5, TYMP, RIOK3, CYB5A, SAMSN1, EIF4A1, LAMTOR4, CCND1, RPL18A, METRNL, SET, RPS3A, TBXAS1, MIA, OPTN, DMKN, NDUFA5, LCN2, TACSTD2, GALNT4, DICER1, TMSB4X, RPS16, S100A14, TAX1BP1, TPM2, RPS5, STAU1, SCOC, ACTA2, CD4, DAG1, SYNE2, G0S2, NET1, AOAH, MARCKS, CAST, GSN, PGK1, CCL4, RGS2, ZEB2, GNAI2, TFF3, PLEK2, TNFSF13B, RPS25, CLDN4, COX17, TMED2, DCN, DOCK2, TCAF1, PNN, PABPC1, TMC5, C1orf162, SOX4, TEAD1, JUND, NPDC1, HERPUD1, RNF19A, ETF1, NDUFA3, CYRIA, ZBTB20, PNRC1, C5AR1, TMBIM1, MXRA5, B4GALT4, HCK, HIF1A, PLEKHO1, RHOC, VCP, SORL1, SQLE, TLN1, LGALS4, MECOM, SH3BGRL, MYL12B, LIMS1, ATP6V0B, RPS3, GOLGA4, TSPAN13, CDC42SE1, LDLR, SFN, NNMT, TMEM258, ARPC1B, GALNT3, NDUFB9, PHB1, ARHGAP12, PLAUR, CDC42BPB, EPS8L2, ADAR, CCL5, RPS18, EHBP1, LILRB3, NFKB1, HSP90AA1, SOCS3, TM9SF2, ARGLU1, LRRC8A, THBS1, CKB, TMPRSS4, JMJD1C, EHF, BRI3, VPS13A, ITGB4, H1-2, CTSD, CALHM6, LY86, PTEN, ARHGAP21, BEX3, CREG1, WFDC2, STK24, MBD2, JARID2, SLC2A3, ARL4A, LPIN2, KIF5B, NUMB, ARPC5, CD59, FKBP5, CD300E, KDELR2, SPTBN1, ENAH, CRTAP, ARPC2, NAP1L4, TPD52, ELOB, NRP2, MYO9B, IER5, USP3, SORBS2, PTGER4, OLFM4, HBA1, SEPTIN10, CD55, LMO4, AHNAK2, EMP3, S100A8, ARHGAP26, DUSP6, TRAM1, PLEKHA1, PDZD8, RPL27A, CYP1B1, SH3BGRL3, SERPINB5, SLC20A1, RXRA, SLK, BAZ1A, NR4A1, GPCPD1, S100A13, EEF1B2, CRIM1, CSNK2A1, SPATS2L, BBLN, TESC, RNASEK, CALM2, CYBB, MT-ATP6, ITGAV, IFT57, SDCBP2, PLS1, MSN, TST, STK10, NR2F6, TRAPPC5, RPL30, DDX60, CTSH, TLE5, PTGR1, GMFG, GLUL, DSC2, MAP3K1, FARP1, MMP7, CXADR, HIPK3, GPRC5A, ANXA10, RPS27L, PAG1, KLF10, APBB1IP, CYP3A5, EMP1, DUSP2, S100A10, BACH1, KDM6B, TSC22D1, SOX9, CD53, NUCKS1, EIF4H, OFD1, TRIM29, TNFRSF6B, ABLIM1, PDIA3, PYGB, LAD1, NSD3, PSME1, PPP1R15B, CDC40, PFKP, RPS28, TKT, MYD88, ID2, UXT, LACTB, COL6A2, PPL, SOD2, UQCRQ, BACE2, RPL26, PMEPA1, CIRBP, STEAP2, TMEM59, ZYX, ZG16B, GALNT7, MICOS13, RIPK2, BNIP2, H1-10, ATP5F1D, SPTAN1, CAPG, LGALS3BP, CALR, CXCL8, RBBP7, WWTR1, RNF103, CTHRC1, KLF4, HLA-DMA, EIF4A2, TRNP1, CAP1, INSIG1, ERO1A, CD44, SUMO1, SRD5A3, TRMT112, MACROH2A1, PHB2, CD9, YPEL5, ANKRD10, MPC2, TMA7, SMCHD1, TMEM238, ITGB5, C1GALT1, AKAP1, FCGRT, LYN, BNIP3L, MT-ND5, CD52, GPR183, TFF1, UQCR11, NABP1, HMGB1, RB1, SDC4, AKR1C3, SPINT1, COL1A1, RPS4Y1, NHSL3, HSP90B1, TIMP1, MT-ND2, TSPAN8, HBB, TOR1AIP2, RAMP1, PON2, PLAAT3, RAB32, RCN2, DGKH, FERMT3, IFI30, WEE1, DYNC1LI2, SLC7A7, SMAP2, MYO1G, SOD1, PCBP1, CDC42EP5, TUBB, DEFB1, ELF3, ADIRF, SMIM14, TAGLN, CCNH, CD99, HLA-DPA1, RBPJ, COTL1, DDR1, MGAT4B, TGM2, ETNK1, HPGD, LSP1, RPS12, EEIG1, ROMO1, HLA-DMB, TNFAIP2, USP14, AP2S1, BAIAP2L1, LUM, CSNK2B, HLA-B, MUC5B, DHRS3, RAB31, SKAP2, ARL14, YAP1, LRP1, EZR, EIF5B, ADPGK, RHOA, CST3, TUBA1A, SBDS, WASL, PLS3, ECHS1, LITAF, CFLAR, DAZAP2, IFITM2, ATP6V0D1, KIF13B, ITGA3, FGL2, REXO2, DSG2, TIMP2, ARHGAP30, IFITM3, CKS1B, SRGN, TAGAP, SAMD9, IGSF6, MGP, KLK11, PTGS2, ITGB1, CD86, ZKSCAN1, EIF1, RAB8B, TRAF4, SPARC, PPT1, LSM4, RAB11A, EPB41L1, RPL23, NINJ1, REEP3, ARHGDIB, NQO1, KRT16, ARL6IP1, HMGA1, PPP1R14B, SH3YL1, RAB11FIP1, AP1S2, NR4A2, MAN2B1, CYP51A1, ARRB2, ZFP36, PCDH7, PATJ, EIF1AX, CMBL, ATP5MG, HTATIP2, RALBP1, PPIF, RPL10A, GSTM3, CD69, TMCO1, IL10RA, RGS10, DMXL2, STK4, ICAM3, JUNB, TPM1, TM9SF3, IRF1, LDHA, USP53, MAL2, RASGEF1B, TCF7L2, SERPINB9, ZNF106, OSBPL8, HSP90AB1, HMOX1, MGAT1, MACF1, SYPL1, FOXN3, CD24, BASP1, CFP, IL10RB, LAMB3, FLNA, KMT2A, SELENOM, MDK, DSE, AQP9, NUP214, IGF2R, PPP2CB, ITPRID2, RPL35, SGK1, CASP1, ATP8B1, ATP2B1, CAMK2N1, CALML4, TM4SF4, SCO2, LRRK2, MS4A7, UBXN4, CYBA, CD163, LILRB2, SGPP2, SRP9, THEMIS2, SYTL2, RPS19, HLA-DQA1, FTL, FOS, RASEF, APEX1, APOE, MAFB, DSP, SYK, ZNF385A, JPT1, EPS8L1, METTL9, PLPP2, TAGLN2, CSGALNACT2, TLR4, ARPC3, CD83, RHEB, MT-ND3, FKBP8, CEACAM5, FDPS, UBE2R2, EFHD2, JUP, ITGB8, RPL37A, LMNA, NUCLEOLIN, IGFBP4, F11R, RPL12, RASSF7, DYNLL1, ARPC4, MZT2A, GLIPR1, FXYD5, ATP1B3, HCST, OAZ1, IL32, SH3RF1, ARF5, RASSF5, HACD3, MET, GNS, CLU, RPS8, BCAP31, ITGB2, FOXQ1, KDELR1, NCOA7, DOK2, DOCK8, WARS1, LPP, WWP1, MED13L, HSPE1, SERPINA3, RCN1, PLIN2, UACA, CTSC, ABHD2, SDC1, AKIRIN2, SRA1, PDCD5, TPM3, LILRA5, CEBPB, FLNB, SLC38A1, RPL8, PPDPF, PERP, PRSS3, FIS1, EMILIN2, ERBB3, MEF2C, RGS1, RNASET2, FCGR2A, ATP5IF1, MYH9, EFNB2, PLEC, DST, LIMA1, MEGF9, ATG3, CSRNP1, PAWR, PITX1, ABHD5, S100A16, EEF2, ABHD17C, RHOD
